Paper: PMC10723310 (part 1 of 3)
Gene lists read by software from the paper's tables and supplementary files (Rummagene). Names were converted to human gene symbols, whatever the organism studied; row order is not kept.

Column: media-5.xlsx-Table_S2_BEAM_clusters-ensembl_ID
Caption: DMD cell lines (abs(log2 fold-change) ≥ 1 and adjusted p-value ≤ 0.01, Figure 4C, **Table S5**  Supplemental Table S5: Differentially expressed genes (abs(log2(fold-change)) > 1 & p-adj < 0.01) detected at Day 10 after bulk RNA-Seq in our previous study19
Genes (1788): TRAF5, PDGFRA, CCDC146, MTUS2, N4BP3, FTH1, DDR2, GALNT3, CLCN4, AFF3, DGKB, DPYSL2, MMP14, CHL1, PLSCR1, PDGFC, NEB, HDLBP, TIMP1, CA2, CUX1, PEX2, ISLR, RHOA, SLC17A6, WDFY3, ADAMTS6, UBA7, RNFT2, UBE3D, KIF16B, NWD2, CRTAP, TMED10, PSMG4, ZWINT, MDK, CSMD2, EPHA5, PALM2AKAP2, PLOD1, TAGLN3, DPYD, ZDHHC21, RASA1, ERN1, BAZ2B, ATCAY, ADGRG1, ITGA1, POU2F2, CADM1, GLYATL2, RERE, CD24, SERPINH1, PRKAR2B, ARHGAP28, DOP1B, AP2S1, PKIA, XPR1, EPHA1, AFDN, NEUROG2, PRDM6, OAF, TNS2, TBX15, CHMP1A, ELAVL4, DDIT4, GPATCH4, LEMD1, RARB, C9orf72, PPIC, MIB1, FOS, CCDC198, CAPN6, MSI1, COL25A1, TPM4, PLEKHA5, RASGEF1B, EPB41L4A, IKZF2, PRKG1, SLC5A12, PKMYT1, CNN2, BOP1, PDIA4, ENO1, SEPTIN3, ACOT9, CYBRD1, LNPK, DNMT3B, ANO5, MTHFD2L, ZEB1, SLITRK5, BNC2, FMNL3, NSUN6, MCTP1, S100A6, ARHGEF40, ZFHX2, LIX1, PTPN4, EPM2A, NECTIN1, LMX1A, NRG1, FN1, SRPX, CDH7, COL24A1, AGTR1, LRP10, TENM4, RPL26, CLASP2, WDR17, NIBAN2, CXXC4, ELK3, IL1RAPL2, SIRT6, WDR86, PAX6, MAP6, PHF21B, RAB34, HS3ST3A1, SLC12A4, GAS2, RHOJ, CRABP1, NARS2, COL1A1, CACNA1B, CCDC194, TSPOAP1, THY1, ELMO1, CDH2, PDZRN3, MTMR7, C14orf132, LMBR1L, DACH2, IGFBPL1, MYO3A, NPPC, SRPX2, FBN2, SNED1, ESYT1, TET2, MGAT4A, LBH, LAPTM4B, GLRA2, AGTPBP1, TMEM169, KIF5A, ACTA1, TMPRSS15, ZIC4, SPOCK3, PTAR1, BMP5, NABP1, CFAP20DC, SGCZ, IGFBP7, IFITM3, RPS4X, NEK6, NDRG4, ASXL3, GLDC, TRIM71, COBLL1, RPS6, COL16A1, CDK2AP1, ALDH1A2, APBA1, NUPR1, PRICKLE1, TENT5A, FAM117A, TLN1, TMBIM1, RSU1, NRXN3, GPC2, LAMC1, FAM184A, PTPRO, SEC11A, ELFN1, PAK3, THSD7A, SYBU, LAMP1, NELL2, NRSN1, PLAGL1, SHISA9, SMARCA2, ONECUT1, MAGED2, FGF14, LARGE1, GRIA2, CHRNA3, MAP4, TMEM47, MKI67, CADM2, ATP1B1, ARHGEF4, CSRP2, ANOS1, ERC2, RSPO2, SDC2, ANK2, CLTC, ARHGAP29, EFNB3, FOXP1, C1orf21, NCAM1, SORBS1, GRID2, LGI2, KLHDC8A, ADCY2, DACT2, KRT8, DLC1, PDGFD, EPS8, HHIP, PROX1, NLGN4X, RAB31, LGR5, SERPINE2, PCOLCE, MPZL2, INA, GRIP1, FAT1, AMOT, BSN, GRIK2, PPP1R17, FLNA, P4HB, MYOD1, NR3C1, LRP1B, CYB5R2, TPM1, LAPTM4A, MAMLD1, RPS17, ID1, DES, CD2BP2, PURG, CNTN3, PDE3A, TRABD2B, OSBPL3, CYBA, XKR7, ZSWIM6, SHISA2, TRIM66, SERTAD4, OPCML, IRF2BP2, GPX8, S100A11, C5orf58, GABRB3, B4GALT1, PLD1, CADPS2, DCLK1, GALNT10, GALNT8, KCNK10, NLGN4Y, TNS3, CHST9, NFIB, RUFY3, CAPS2, FKBP14, CRMP1, CCND1, RTN4R, FHIP1A, OST4, SPTBN1, SNX5, INHBA, SLC35F1, CELF5, PSMC3, RORB, CEP170, MAPK8IP1, CEBPD, DLK1, C1GALT1, TMEM117, STAT3, CMIP, ACTB, PGAP1, ZNF248, GJA1, CNIH2, DYNC2I2, SRGAP3, SEMA3D, DRAM2, ZC2HC1A, ITM2A, MAP7D3, SLC4A4, CNTNAP4, PPFIA2, PLEKHH2, PDLIM7, CTDSP2, EFEMP2, CFAP43, HMGCLL1, TNS1, FAM135A, SLC16A4, TPT1, GADD45B, FAM167A, GDAP1, FRMD5, NCAN, CACNA2D1, HSPB1, PIK3R1, ADGRA3, WASF2, CYRIA, LRP2BP, WIF1, PLCH1, RASGRP3, RGS8, IRS1, LINGO2, SHC1, PALMD, BARD1, FAR2, NHLH2, ASIC2, TACC2, IRAG1, ZNF124, LYPD1, RAB3B, AGPAT5, ACVR2B, NOTCH2, PHLDA1, ELAPOR2, RALGAPA2, FGD4, CA10, PPP1R14C, B3GAT1, TENM2, SLIT3, TMEM170B, SEC13, DDX60L, FLRT2, MTUS1, AGPAT4, RHOB, LAMC3, SLC5A7, LITAF, SFT2D2, TRIL, COMTD1, COL23A1, BCL7C, RGMA, SEMA6D, KIF3A, S100A10, KDELR2, SEMA3E, JPT1, GCNT1, APOE, ONECUT2, LGI1, KCNJ3, P3H2, WFIKKN1, MAP1B, ACTC1, TPX2, WSB1, HOXB8, AP3B2, SLITRK1, BGN, MFNG, RASL11B, FBL, EPHB4, FSIP2, ANXA11, CFL1, LCAT, GBP1, TBCK, TRIM47, SLC35F4, ST8SIA4, GREM2, NTN4, MORF4L2, NFATC2, EFNA5, PHLDB2, IGSF10, PAX3, ZCCHC24, ZBTB16, PFN1, MYO1E, SVOP, VIP, VIM, WWTR1, CPEB4, HOXA10, ALYREF, BICDL1, NUCKS1, EFNB2, PLEKHG1, CHRNB4, CBX6, DMKN, ITPR2, CORO1B, ROR1, NDUFA11, RALYL, CYP1B1, KALRN, APBB2, DCT, DTNA, COL4A2, TMEM59L, CHN1, MYH8, NTM, STMN2, LHX1, ANGPTL1, CBFA2T3, HS3ST5, PLA2R1, COL12A1, RPL27A, GSK3B, FRMD4B, DAAM1, SHANK2, MTMR6, FNBP1L, FHDC1, LMAN1, TUBB4A, FKBP10, HMCN1, FUT9, PEG10, LPAR1, SVEP1, SERF2, VAV3, MPPED2, LRRC17, CD248, NR3C2, RHOBTB1, MEOX2, MCAM, CDH10, ITGB1, DPF1, FAM219A, KCTD12, STEAP2, ILDR2, TNFRSF11B, SLIT2, GRIN2A, ASTN1, APCDD1, FEZ1, FREM2, ENO2, CHCHD2, EML3, MKX, NCKAP5, CDC42BPA, UNC5C, FAM117B, GALNT13, ATP1B2, RPL8, BHLHE22, LMCD1, EGFL7, ANXA1, PCDH8, BARHL1, ISCA1, DSTN, ZNF385B, OTUD7A, UBTF, NEBL, ZFP36L2, MYADM, MMRN1, CHST8, CAMTA1, PLCE1, LMO7, CEMIP2, AMN1, TCF7L1, FHOD3, UNC5D, ERG, PPP1R26, GPC6, PHACTR2, VANGL2, CCBE1, TRIM21, ADAM12, MSI2, SYT14, DDAH1, MXI1, B2M, MTHFD2, NFIX, AIM2, SOX6, TMEM163, NGEF, ALK, CCDC88C, CLMP, OSBPL10, CD81, PIEZO2, GKAP1, ZYX, TSPAN18, PLCL1, GSTP1, ACTG1, RAI14, DCN, SDK2, ZNRF3, CALR, NEDD4L, PTGFRN, ADAMTS19, DCC, CCDC102A, CD44, SORL1, SDK1, SAMD4A, FRMD3, DPYSL4, NKAIN4, CSRNP3, GABRB2, PDIA6, RORA, FGFR2, NUAK1, CEP41, KCND2, PALLD, STK17B, SKAP2, EYA1, DMD, PAXBP1, TSPAN5, TWIST1, LOXL2, KIF26B, LY6H, CYFIP2, FBLN5, ZNF254, NQO1, PCSK1N, CNTNAP3B, GRK3, GPHN, PHB1, DUSP8, GPR176, AFF2, MYEF2, AXIN2, RRP7A, TTYH1, PLD5, ARPC5, FGF12, EDNRB, ETS1, LTBP2, MMP11, CPE, RTKN, COPB2, TRIM2, TMEM132B, MMP16, RAB3C, CRYBG3, KIAA1217, SLC1A3, HS6ST1, SPON1, UGDH, CCDC148, TUBB6, ELAVL2, EXOC6, SPHKAP, RGS20, KLF2, RPLP1, KIF21A, CRACD, CDK4, ANXA2, OCA2, TRMT9B, GRIK1, SSH2, MAGI3, FLNB, CREB3L2, ST6GALNAC4, SOX4, AP2M1, CELF3, EPHA7, HLA-DMA, MYO5A, MLLT11, NKX1-2, NOVA1, EML5, IGFBP5, CALCB, CELSR3, FAT4, SHISA3, METTL24, STAU2, CLIC4, TFAP2A, CALD1, COL8A1, GRIA4, LRIG3, DKK1, METRN, SLC8A3, PHIP, GFRA1, SLC9A9, HECTD4, PPFIBP1, NCF2, AMOTL2, ARFGEF3, A2M, HES6, TAX1BP3, FAT3, ACTG2, EDIL3, MYO16, PKDCC, SEC24D, MATN3, CBLB, IRX3, BRSK2, ZNF843, RIMS2, LMBRD2, KIF1B, RGS7, TGFB3, MAFB, ALPL, NOVA2, MEGF10, GDAP1L1, CSPG4, TFAP2B, NAALAD2, LIMS2, CDC42EP5, GXYLT2, ISM1, SCRT2, TGFB2, GLI3, SHC3, FAM114A1, NRXN1, ARPC2, KIRREL3, TUT4, ARHGAP21, TRPS1, FNDC3B, GEMIN7, SCML4, ADAMTS12, NARS1, LRRC49, CAVIN3, GNG4, FGF13, PKIB, ABTB3, MATN2, CAPNS1, CRIM1, HPSE2, SCG2, BEX1, IL1R1, ATXN3, LHX5, OLIG3, COL6A3, DACT1, VCL, ST18, FSTL5, MATCAP1, SLC8A2, SYT16, ZNF706, SPATS2L, WNT4, CCN2, ANXA6, PCDH9, ADAMTS1, UACA, ADD2, LAMP5, GPM6A, ERRFI1, SYNPO, ZFHX4, IL17RD, P2RX3, MYH9, LRP8, LTBP1, TPM2, TLCD3B, CEMIP, EPB41L2, NFIC, CRABP2, PRSS35, ANK1, PREX2, LGALS1, COL11A2, GPM6B, TMEM119, POLQ, COL5A1, PMP22, SOX13, SLCO5A1, TPPP, KIAA1958, BARX2, MAPK10, PNMA8C, NDNF, RELN, CD63, SOX10, ITGA5, RGCC, PRKN, MEOX1, THSD4, PCDH11Y, TPPP3, ZNF235, CXADR, RHBDL3, LATS2, KCNB2, ATP8A1, DLL1, C1R, CCDC136, MGP, STON2, SAMD5, PRKACA, TIMP2, RCAN2, STAC, WDR47, PREX1, EZR, SIX1, CLVS2, CELSR1, CD164, NMNAT2, NDST3, ENDOD1, TMSB10, COL8A2, RPS6KA6, HMGA1, DAAM2, CCDC80, NDRG2, ZNF469, XKR6, EML4, PRRX1, ADGRL3, EDNRA, LMOD1, ARHGDIA, NALF1, STOX2, MED12L, TGFB1, TCP11L1, CFAP91, SUSD5, PPM1E, RUNX1, C5orf15, IGFBP4, WNT3, KCNMA1, CAMKV, LRIG1, TPBG, FLI1, CBLN2, ZC4H2, ZNF804B, COL2A1, EGR1, NOP14, NUP62CL, LRCH2, NRXN2, PLS3, CD47, MAMDC2, RPL35, ZFPM2, EPB41, MGAT1, DDR1, OLFML2B, RCAN1, NYNRIN, SORBS2, CPEB3, AHI1, CFH, PLXND1, GRN, VCAN, PELI2, SALL1, FBXL4, SMIM10L2B, MACROD2, IQGAP1, LMNB2, SNTB1, DSE, EBF1, APBA2, CATSPERG, CECR2, ITGA4, FZD3, CITED4, CDCA7L, HNRNPF, SLC24A3, ARHGAP6, MGAT4C, HID1, SOX5, PRR36, PAPSS2, ACTN4, SEPTIN11, GNB4, SLIT1, PRTG, MYH3, C14orf39, HOXB2, NR2F1, SLC44A5, HSD11B2, COL9A3, STC2, RNF144A, TM4SF1, BICD1, P3H4, CDH11, TGFBI, SUMO3, HOXC9, JUNB, MYBBP1A, TNFRSF1A, PCDH15, LRRC4, ENOX2, DPP10, MDFI, NSG1, TOX3, POLR2E, AGO1, ASTN2, RPN1, TSHZ2, PLXDC2, MEIS2, NSG2, GAP43, CADPS, MYH10, NUCLEOLIN, EMILIN1, FLII, NEK5, BCKDHB, PDE7A, NTRK3, NAV2, CCDC82, PDPN, CHGA, SSR2, CNKSR3, SDCCAG8, SPARC, CBLN1, GPRC5B, HIF1A, POSTN, SLC9A1, CSMD3, CDH4, SPTBN2, EHD2, RNF220, LIMA1, CDK2AP2, HOXB7, SPSB4, GLT8D2, REST, HSPA8, UTY, SRRM3, SYP, NDRG1, CNN3, PTCHD4, C11orf24, CLGN, EYA2, ITGA11, HOXB1, SEMA6A, NET1, IGSF11, LRRTM4, MTCH1, SEMA5B, HOXB3, KCNH7, MGAT5B, TRAM2, MYL1, KLF7, NFKB2, DZIP3, LUZP2, GLI2, GLTP, MATN4, TMC6, TRIP10, CPLX2, RBFOX3, SOX9, BEND7, HUNK, TBC1D1, TUBA1A, KIAA0319L, TBL1Y, ST8SIA3, RCOR2, GASK1B, MCF2L2, IL13RA1, PMEL, ATOX1, CKB, DIRAS2, KLF9, LEFTY2, COL4A1, CRB2, NFKBIA, RARG, SEMA5A, MYCBP2, JUND, CTNND2, CHSY3, LRRN1, GPR135, ABLIM1, TDRP, C1orf198, SLC1A2, ZC3H12C, TOP2A, VGLL3, SHCBP1, COL9A1, GPRIN1, MAPRE2, MYL9, KLHL14, WNK2, TMEFF2, TNC, RRAGD, SLC15A3, MN1, CENPF, SOX2, FAM169A, DAP, TCF20, RBMS1, CTNNA2, LUM, KIF21B, MCM6, SIPA1L1, CHD3, MEF2C, MAP7, SRCIN1, EGFR, SLC6A15, CNTNAP5, FAM163A, MIXL1, ZBTB20, IQCJ-SCHIP1, FNDC1, ARHGAP20, DNAH7, GREB1, SERPINF1, RBMS3, UBE2M, NID2, FBXL7, SYN3, CAMK2D, GSE1, FZD8, OLFM1, STRA6, CYYR1, ADGRV1, TPM3, BMP7, NHSL2, SLC25A30, HES5, LPIN2, POU3F1, ADGRB3, ITPRIPL2, NBEA, RBM20, FNDC5, ENG, RPS2, NECTIN3, CAMK2N1, MAPK8, NPR3, RAPSN, PRKCG, LIN28B, LGALS3BP, YBX3, STAT4, TXNDC16, SLCO6A1, ESRRG, GLIS3, DTX1, FMN2, FOXP4, STXBP5L, MAFA, AKAP6, SEMA3B, PHACTR1, NRG3, HOXB5, CRB1, CCSER1, THBS1, ATP1A2, NEXMIF, RGS17, HDAC4, CHRNA5, LSAMP, FKBP1A, ARPP21, PTPRS, CTSC, TMEM176A, ARPC1B, CUX2, ST8SIA6, ANXA5, TES, RNF130, DPYSL5, ANKS1B, ZSWIM5, RBPMS, STAT6, CENPX, MINDY2, BMP4, SNAP91, MAK, FOXC1, SLAIN1, NTRK2, SFRP1, NEDD9, SCG3, MAPK4, TRIM25, CDH18, PDZRN4, TIMP3, NRP1, MARVELD1, PRPH, ARHGAP31, IGFBP3, GPC4, ID4, JAG1, THRB, ARL4C, CDH6, ZNF91, MBP, DENND5B, HMGA2, SCN3A, KHDRBS2, MRC2, GAS6, MOB3B, PYCR1, NRK, NEFM, DNER, PTGR3, MIS18BP1, IGF1, SRRM4, AFAP1, LRRC8B, SLC18A1, ZNF764, PTPRN2, ROBO3, SH3PXD2A, PTX3, CD200, LPP, XKR4, FIBIN, CADM3, KCND3, LTBP3, MCM3, GPC5, MDGA2, PLXNA4, CNR1, ZNF195, RAB38, SNAPC3, LASP1, JPH4, PDE4D, ASPN, IL6ST, SOCS1, ETS2, RFX3, CRADD, OXR1, CPED1, L1CAM, DCX, ITM2C, PAN2, ITGA10, RPLP0, FSTL1, TMEM176B, SLC2A1, C12orf75, PLEKHA6, RUFY2, DAPK1, MLEC, SORCS1, CELSR2, CAVIN1, FZD5, NPAS3, CTHRC1, NTNG1, COL11A1, FGFR1, COL27A1, HSPA5, AIG1, CCN4, SEMA3A, SULT1E1, CNMD, RIPOR2, GPRIN3, EHD4, RGS7BP, TPD52, NFASC, COL6A2, CNN1, ZNF891, P3H1, TGFB1I1, MKRN3, MFAP4, EMP1, NRCAM, MMP2, CKAP4, SCN3B, RSPO1, AGAP1, FOXJ1, TSPAN2, FOXD1, SSBP3, SYT11, SALL3, SCRG1, MYOG, DENND1B, SHPRH, GFUS, TRPM3, ZNF418, SMOC1, PTPRZ1, ZFP36L1, DPF3, CSRP1, EVA1B, TSLIG3A, CACNG7, AOPEP, PDGFRB, USH1C, CDK8, SEMA3C, ADGRA2, SCRT1, PLOD2, UNC79, WASF1, CDKN1C, FBLN1, TMEM121B, GPX7, GBX2, SH3BGRL3, KCTD8, DISP3, DRD2, DENND2A, SPOCK2, SIPA1L2, ACVR2A, PLIN3, SIX4, GNG2, HTRA1, LPCAT3, SALL4, TRIM24, PCSK7, LYST, IER3, MYOF, S1PR3, COL14A1, ATL3, ADAM22, DTX4, HOXA6, FBN1, DSEL, DAB2, PPT1, DSC3, CHMP3, BCAR1, ITSN1, POGLUT3, ROBO1, LHX9, HOXD1, RGMB, SMOC2, SLC8A1, BOC, KLF6, NR6A1, SOX3, RAPGEF5, MAP3K1, BRINP3, EBF3, SLC35D1, VPS13C, POU4F1, SMC2, NDP, CFAP69, PLCB4, SRM, MYL7, SH3BGRL, DOCK5, NEXN, SLC37A1, ELAVL3, CENPP, RBFOX1, VCP, ACTN1, B3GNT9, WSCD2, WSCD1, GRIK3, COL5A2, NLRP1, FREM1, TNNI1, HNRNPA1, MYL12A, LAMA4, MSX1, ERBB4, ELN, ZMAT4, MYCL, GPR19, CDK6, RPL15, SCUBE2, IGDCC3, ADARB2, LAMA2, RAB3A, CASD1, OGN, APP, MYO10, NEFL, RHPN2, TSHZ1, EPHB1, LMTK3, NHLH1, MAL, SNTG2, HOXB6, WDR1, ABAT, ECE1, SYT4, GNAO1, ARHGAP10, LINGO1, TRIM36, PRRT2, NXPH2, MECOM, MARCHF1, NKAIN1, BICC1, TP53, MDGA1, APC2, GDF7, HSPA12A, IER2, ZC3HAV1, FHL3, PYGL, SYT1, KLHL1, GREB1L, INS-IGF2, FCGRT, ADCYAP1R1, FRYL, INTU, MYO1C, CACNA1A, ARHGEF3, ANGPT1, CNTFR, DIAPH3, CNTNAP2, VAV2, CACNA1E, RGS5, ARSJ, RARRES2, DNAI7, PTPRM, CALU, GPR137C, RPS6KL1, CXCL12, IRF3, ANKFN1, SERPINE1, ROBO2, OLFM3, HIVEP2, IGSF9, ITGA8, HOXB9, PAK5, AKT1S1, MYT1L, VAT1L, PCOLCE2, JAM2, CASK, KCNQ2, COL9A2, ASS1, GMDS, LRRTM3, GALNT14, RAB11FIP1, EIF4G1, TMEM178B, CENPV, SLCO3A1, DYNC1I1, KIF1A, PPM1L, CAVIN4, RPL13A, GOLGA2, RIMS3, DST, SECISBP2, ETFB, ELK1, MAST1, FAP, NGFR, ZIC1, POU3F2, STMN4, ISOC2, COPG2, HOXA5, TUBB2B, OLFML3, PHYHIPL, PLXNA2, ARK2C, RRBP1, FOXC2, SYN2, CNTN2, FSTL4, KIF23, PRR16, DLL3, MYT1, USP9Y, MYLIP, ITPR1, ZNF423, SLC35A2, UNC13A, FYN, ALDH1A1, RBP1, FERMT2, ZNF638, GAB2, ATP1A3, CMBL, KANK2, MAP2, CIP2A, CHSY1, DOCK3, VKORC1, NT5E, TRPC4, CLSTN2, PCSK5, ST6GAL2, NAV3, FZD2, PDE1C, HOXB4, PCBP4, DRAXIN, OCIAD2, RUNX1T1, MSRB3, HOXC10, WWC1, PCLO, RFX4, PARVA, FSD1L, NFATC1, ADCY8, MOXD1, HOXC4, CENPB, CTSA, LRP2, ARHGAP42, CXCR4, MYORG, FBN3, SPRY1, EBF2, PCDH18, TTN, LIMCH1, STARD8, LCOR, SLC4A7, EFEMP1, ITGA9, GLCCI1, NCOR2, NLGN1, SLC4A8, THBD, BARHL2, ZBTB18, UBE2QL1, ARHGAP32, IGF2, WNT3A, FRY, ITIH5, GSN, HECW1, SHROOM3, LGR4, KIAA1549L, SNAI2, KIF5C, ILF2, KCTD16, KCNB1, EPHA3, LAMB1, KCNIP1, PLAGL2, GSAP, SLC24A2, ANK3, CCN1, FOSB, RNF217, RHOC, PGM2L1, NT5DC2, MYL6, TANC1, PDE1A, TFDP2, SOX11, PPIB, FXYD5, NOL4, DCHS2, RITA1, MEIS1, FTSJ3, SEC31A, KCNH8, SULF1, MXRA5, UNC5CL, SLC25A24, STING1, INSM1, KIDINS220, POU6F2, GHR, DACH1, PXDN, ADA, HIVEP3, TP53I3, TK1, SULF2, GYPA, FRMD6, HOXA9, ADRA1A, RIMBP2, SF3B4, LRRN2, GRIA1, MAPT, GXYLT1, TOX, DOCK1, EPSTI1, ZBTB7C, HES4, PTGIS, IGFBP2, LIN7A, MEIS3, PDE3B, SNCG, ACTA2, PRKAA2, YARS1, PGM1, ANKRD1, RFX2, PTGES2, RASSF4, APLP2, MBNL1, TFPI, COL1A2, MYLK, SCARB1, PRKAR1B, CASZ1, UROD, LOX, KCNIP4, SEZ6L2, PRAG1, GRIN2D, NOP10, MXD4, RTN1, TTBK2, COL21A1, PTN, REEP1, RAB6B, SELENOW, TAGLN, ELOVL1, CPNE4, INF2, CHST15, MAML3, MARCKS, COL3A1, LHFPL6, SURF4, SSTR2, GPC3, CTNNA3, CHD7, NME7, RHOBTB3, CELF4

Column: media-5.xlsx-Table_S2_BEAM_clusters-gene_short_name
Genes (1790): ERRFI1, SLCO6A1, GNAO1, RASGRP3, CBLB, LGR4, KCNK10, CACNA1B, RGS8, ADAMTS1, WNK2, NPAS3, TOP2A, PDPN, ISOC2, DENND5B, MYT1L, FOXP1, NUCLEOLIN, NFIC, LAMC1, CPED1, UTY, FZD2, C1GALT1, TMC6, LHX1, GRIN2A, LMO7, REEP1, LRP2BP, CCDC148, CAPN6, GALNT3, PHIP, SOX5, VCL, ISCA1, PTPRM, STAU2, ADGRG1, RARG, GRK3, GSTP1, RGS5, AFAP1, CD248, LRRC49, VPS13C, CENPV, SIPA1L2, HSPA8, CSRNP3, WASF1, COL4A1, IKZF2, WDR47, RAPGEF5, PEX2, MYH3, ASTN1, APCDD1, ATXN3, IGFBP2, LIMS2, ITIH5, RCAN1, PPP1R26, AFF2, DCN, CMIP, CPEB4, NLGN4Y, FHL3, INHBA, MTUS2, SNX5, CRABP1, ASXL3, CNIH2, SFRP1, RHOBTB1, FTH1, THRB, NCOR2, JUNB, GPM6A, EBF2, MGAT5B, VIP, JAM2, INA, KCND2, GRIN2D, GYPA, SNTB1, CLTC, LRP2, AMOTL2, MPZL2, KDELR2, CCND1, TMEM47, SLAIN1, ADAMTS19, HOXD1, SERTAD4, NDST3, SCRT1, MTCL3, COL21A1, SLC25A24, SRGAP3, EGFL7, RIMS3, HOXA10, HECTD4, PLS3, SOX2, HNRNPF, COL27A1, IGF2, CASD1, HMGA2, ADAMTS12, ENO2, NFKB2, TRIP10, NEK5, AKAP6, KIF5A, CAMK2D, PRKAA2, ENDOD1, THY1, MCAM, SYT14, DSEL, SHPRH, SLC9A1, NT5E, RNF220, ZEB1, KIAA1217, SPON1, RTN4R, NTN4, ANK2, RPS4X, WDR1, TRAM2, ADA, NHSL2, PLXDC2, COL3A1, CHMP1A, SYT1, KIF3A, MAPK8, ZNF248, PCDH8, STMN4, INSM1, TSPAN5, SDC2, CD24, ZFHX4, SLC12A4, SYT16, CASZ1, MMP2, FAT3, CNTFR, SOX3, ARHGAP42, WSCD1, PRTG, ATCAY, ZFP36L1, KIF1B, CFAP20DC, HMGCLL1, AP3B2, HOXA9, AGPAT5, DYNC1I1, HSPB1, CHSY1, GLT8D2, SLITRK1, JPT1, TRIM21, TTBK2, ELK1, CEP170, TRIL, PTPN4, POU3F1, RARRES2, LRIG3, TGFB2, APBA1, CSPG4, TFAP2A, EML3, DPYD, RHPN2, KCNB2, ZNF804B, BICC1, ESRRG, DOCK3, PDGFRA, SIPA1L1, FOSB, ZBTB7C, APBB2, SLC35D1, RARB, RRBP1, ZNF235, SNTG2, MYH8, FRMD3, CAMTA1, NRSN1, LASP1, KIF21A, LRP1B, LHX9, TRIM2, ASPN, JUND, RAI14, BRINP3, ERC2, TBX15, PNMA8C, IL1R1, TRPC4, EML5, ZNF706, THBD, HOXB4, CTNNA3, CECR2, LIMCH1, B3GNT9, RPS6KL1, PDIA6, SHANK2, CTSA, PRR16, STON2, SPOCK3, CRIM1, CYBRD1, PLXNA2, NBL1, EPHA5, TPPP, SULF2, BEX1, LTBP1, PLEKHA5, DACT2, ARHGAP28, AOPEP, TOX3, GKAP1, FAR2, MDFI, OSBPL3, RHOB, PKIB, NDRG2, SUSD5, DES, TPM4, GPX7, LOX, DTX4, ATP1A2, B2M, DLK1, CMBL, PPFIBP1, CACNA1E, WNT3A, FOXJ1, NOL4, XKR7, CDK4, CIP2A, SYN2, PHLDB2, CALU, PDE3A, OGN, LEMD1, GFRA1, FAM184A, DENND1B, PAN2, ST8SIA4, COL12A1, STK17B, TRIM47, CCSER1, FLNA, TMEM178B, MAML3, STAT4, KIAA1549L, LGR5, FHDC1, RBMS3, EDIL3, CHRNA3, DPP10, CSRP2, PLA2R1, ROBO1, SIRT6, KIRREL3, LTBP2, MAP7, OTUD7A, MCTP1, ARPC2, SCG2, SRRM4, GSAP, WDR17, MYLIP, S1PR3, MMP16, ANO5, CHCHD2, GDAP1, ITGA5, PGM2L1, ALDH1A2, BEND7, AGTR1, LTBP3, STMN2, GPATCH4, CCDC80, EZR, CBLN2, UNC5C, ELK3, ITGA10, SLIT3, NR6A1, CNTNAP3B, CEMIP2, ROR1, FMN2, ERN1, EVA1B, GFUS, KANK2, DACH1, SLC17A6, COL9A3, GPRIN3, EDNRB, DTX1, GOLGA2, SOX10, TUBB2B, ATP1A3, SSBP3, LRP8, DDIT4, EPS8, GASK1B, SYNPO, HOXA6, IGFBP5, SHISA2, CCN4, IQCJ-SCHIP1, KIAA1958, ZNF91, OCA2, CDH18, TMPRSS15, DUSP8, HUNK, CDKN1C, CDK8, SMC2, FBN1, S100A6, LINGO1, ZC2HC1A, SLC8A2, TPPP3, ITPRIPL2, ITM2C, RGMA, FGF13, PLSCR1, TES, B3GAT1, BCKDHB, PTAR1, PDE7A, SEMA3B, RRAGD, BICDL1, FCGRT, KLF6, MYCBP2, ADGRV1, KLHL14, N4BP3, CXCR4, SEC31A, DNER, COL5A2, RBPMS, SIX1, AMN1, GPR19, ATP1B2, EFNA5, IGSF9, NOTCH2, SYT4, RALGAPA2, MCF2L2, ZBTB20, PIK3R1, PLD1, CDCA7L, DPF3, JPH4, NARS2, SH3BGRL, ANXA1, ARHGEF40, RFX3, CADPS2, NDRG4, ANKRD1, LHFPL6, COL2A1, LAMC3, GADD45B, MYL1, NEK6, PRKAR1B, TRAF5, CSMD2, POU4F1, GREM2, ROBO3, GXYLT2, MYO10, CXCL12, CLVS2, SNCG, CTNND2, DZIP3, C1orf198, NGFR, DTNA, DRAXIN, HPSE2, APOE, PRKG1, LAMP1, PYCR1, KLF7, ATL3, TOX, UBE3D, ANOS1, EPHB1, LRRN1, WNT3, FAT1, TCF7L1, TSHZ2, FGF14, VANGL2, ACOT9, OLFML3, SEC13, ST8SIA6, ASTN2, AKT1S1, KCNH8, ARHGAP29, RTKN, SLC4A7, PDZRN4, UROD, TENM2, SOX9, GRIP1, SLC24A2, LMCD1, COPB2, SLC5A7, EBF3, INTU, TNFRSF1A, PCBP4, TMEM59L, CNTNAP5, RIMBP2, SPSB4, ANKFN1, GLRA2, RTN1, PREX2, SAMD4A, ARHGAP21, NFASC, UBE2M, AGO1, DMKN, LAPTM4A, ILDR2, MYCL, NUAK1, SPTBN2, CPLX2, COL16A1, KCNIP1, TTN, NRCAM, OLFM1, SSH2, OST4, MOB3B, STC2, BMP7, POLR2E, MAP2, TTYH1, USP9Y, ZNF124, MATN4, WSB1, PKDCC, CDC42EP5, HHIP, CLCN4, MDK, IGF1, PRICKLE1, GRIA2, PRDM6, ANXA5, EPB41L2, ALK, RERE, BARX2, NWD2, PMEL, CYFIP2, KCNMA1, CNTN2, NFIB, ST6GAL2, EPB41L4A, OLFM3, TFAP2B, SLC2A1, MXRA5, CYB5R2, PYGL, RAPSN, ASS1, HTRA1, PXDN, CTHRC1, P2RX3, LAMA2, DRAM2, GLIS3, ERG, RUFY2, CLMP, TUBA1A, MYOF, TENT5A, CDH4, KRT8, SUMO3, TRIM25, COL6A3, ZNF843, PALM2AKAP2, ALDH1A1, LRRTM4, PFN1, GPHN, SLC8A1, PAK5, ARHGAP31, RASGEF1B, ARHGAP10, ADCYAP1R1, NOVA2, CNN2, GNG4, EXOC6, DIAPH3, CHL1, RBMS1, CHD3, ISM1, REST, DAPK1, BCAR1, DLL1, TRABD2B, TNNI1, SAMD5, NEXN, MTCH1, PCSK5, CD44, PTCHD4, SOX11, KIF23, EPSTI1, DGKB, ETFB, AP2S1, MYADM, GSE1, PHACTR2, NET1, ROBO2, SDK2, TACC2, ZNF891, PARVA, LAMB1, DOCK1, CREB3L2, IRS1, SRPX, HSD11B2, IL13RA1, PCSK7, METTL24, FERMT2, DLL3, GLI2, LRP10, ECE1, DNMT3B, TNC, HOXC10, KCTD8, SMOC2, PAXBP1, TMEM163, TMBIM1, TBL1Y, ERBB4, GPR176, GRN, SLC18A1, ARK2C, BCL7C, CNMD, FLRT2, NFATC1, SPHKAP, SRPX2, MXI1, SERPINH1, NOP10, PRRX1, NRG1, RRP7A, AHI1, CNN1, MLEC, DIRAS2, AGAP1, PDE1C, LPCAT3, RUFY3, IGFBPL1, SEZ6L2, IL1RAPL2, PLIN3, FTSJ3, LYST, NECTIN1, BGN, EBF1, ARHGEF4, NLGN1, SEC11A, ZDHHC21, DRD2, FRMD6, GSN, PDE3B, ZFP36L2, NECTIN3, NARS1, MFNG, DDR1, ANXA11, CHMP3, SLC15A3, NCAN, SLIT2, TSHZ1, CTDSP2, MAFB, SDK1, DLC1, C14orf39, RBFOX1, LNPK, RCAN2, IGSF9B, CDH2, LHX5, MTUS1, SLC37A1, GBX2, SLCO3A1, TNFRSF11B, HES4, TAGLN, SERF2, ITPR1, MMRN1, TNS3, NABP1, NTRK2, TMSB10, SULT1E1, LINGO2, RSPO1, MORF4L2, SHC3, INS-IGF2, MSRB3, PCDH15, LUZP2, PDE1A, CDC42BPA, ATOX1, MOXD1, FHOD3, RPL35, IGFBP3, PRRT2, HECW1, LPIN2, PREX1, RPL15, RGS17, SOX4, L1CAM, NT5DC2, LGI2, PHF21B, IRF3, PAPSS2, WIF1, PCLO, CACNA1A, RSPO2, MAP6, ADAM22, COL9A2, SORBS1, TMEM121B, ADD2, CHD7, ZIC4, CD47, CHRNA5, LPAR1, GMDS, IGFBP7, SNED1, ITGA11, MYO16, MAMDC2, NR3C1, KIDINS220, DSE, LAMP5, SORBS2, LMX1A, RASSF4, CENPP, MECOM, PGM1, BRSK2, RPLP1, LMBR1L, CALCB, DACH2, ATP8A1, CHSY3, ZFHX2, TUT4, GDAP1L1, NEBL, NDUFA11, MYL6, KIF21B, CAMKV, ITGA9, HOXB9, GRIK1, PRKAR2B, HIVEP3, CXXC4, CDK6, CNTNAP4, EFNB3, ITGA4, SLC8A3, CAVIN3, ARL4C, GLDC, HMGA1, NEFL, COL1A1, STAT6, MSI1, ENO1, PLEKHA6, MAP1B, MYORG, ST18, PPIC, CATSPERG, FEZ1, MTHFD2L, TBC1D1, ID1, SLC5A12, FBXL4, ZWINT, GHR, FOXD1, ACTN1, DCHS2, GAS6, LGALS1, STEAP2, PLEKHH2, CCN2, VAV3, PLXNA4, LSAMP, NEB, RORB, GBP1, BICD1, ONECUT1, CDK2AP2, STARD8, USH1C, DPYSL4, CNR1, HOXB5, TLN1, MYO3A, HOXB2, FHIP1A, GPR135, PTN, TSPOAP1, KIAA0319L, KCNQ2, RHOC, CD164, SYT11, WNT4, RNF130, MPPED2, C12orf75, MACROD2, ZC3H12C, CPE, CYYR1, ZSWIM5, CRACD, CEP41, ZNF423, HOXB3, TMEM169, ZC4H2, RHOBTB3, XKR4, NYNRIN, RAB3C, SLC44A5, FBLN1, MYLK, ACVR2B, ZC3HAV1, MARCHF1, CSRP1, IQGAP1, CRADD, MATCAP1, UBE2QL1, ADGRL3, C1R, FNDC5, PRSS35, HOXC9, CKAP4, SRCIN1, MMP11, PCOLCE, ARHGAP32, PDGFC, GNG2, ABTB3, TFDP2, MGAT4A, CAVIN4, CHN1, MED12L, LYPD1, NRK, AIG1, CFL1, RIMS2, CYBA, ACTA2, NDP, DOCK5, GALNT14, MARCKS, KLHL1, SCARB1, C14orf132, TM4SF1, CCN1, EHD4, ALPL, IRF2BP2, FBN3, VAT1L, RBFOX3, ELOVL1, HDAC4, JAG1, IRAG1, BMP4, PAK3, PRKCG, MBNL1, ZIC1, S100A11, ARHGAP20, DOP1B, GREB1L, MAP7D3, EML4, IL17RD, PPM1E, MAK, GDF7, MAGI3, DDX60L, PLCB4, YARS1, RHBDL3, ADAM12, SHCBP1, FAT4, NPR3, RPL13A, WFIKKN1, TIMP1, CRB1, LMNB2, DISP3, PTX3, RPS17, MEF2C, NAV3, CDH6, MEOX2, HID1, MKRN3, CENPF, PPIB, WDFY3, PELI2, CHGA, PCDH11Y, LRRC8B, FKBP10, CCDC136, CNTN3, CALD1, ILF2, MYH9, SOCS1, FSTL5, WWC1, EHD2, SNAI2, FBXL7, GCNT1, ENOX2, SLC16A4, SYP, RGS20, SMARCA2, ACTC1, ACTA1, PTGR3, SNAPC3, C1orf21, SLCO5A1, TPM2, ABLIM1, HS3ST3A1, SRRM3, NEXMIF, NELL2, ANGPTL1, CADM1, CITED4, COL4A2, ITPR2, APLP2, ANXA6, UACA, PTPRO, CHRNB4, COL9A1, EYA2, ACTB, TCP11L1, PSMC3, XKR6, PROX1, VCP, DDAH1, PDE4D, PAX3, CCDC102A, THSD7A, TSPAN2, SHISA3, TP53, ADGRB3, SSR2, CYRIA, EPHA7, ITGA8, LITAF, CAPS2, TLCD3B, SCML4, CA10, TRIM71, GPRIN1, FREM2, ELAVL2, PTGIS, RITA1, MEGF10, SRM, PLAGL1, DNAI7, SLC4A4, GAB2, COMTD1, FMNL3, NAV2, DYNC2I2, SKAP2, CACNA2D1, NEDD9, FAM219A, P3H4, SALL4, RAB11FIP1, PLCL1, SLC35F4, GSK3B, RPL8, SDCCAG8, RASA1, CCBE1, EFNB2, PLXND1, VAV2, GPC6, OLFML2B, EMP1, FOXC2, GNB4, PMP22, CYP1B1, FZD3, TRMT9B, IL6ST, PCDH9, HIVEP2, SEMA6D, TGFB1, NHLH1, MYEF2, ELAVL3, SGCZ, EYA1, SERPINF1, LIN28B, NRG3, SEMA5B, FRY, CDH11, YBX3, AXIN2, FOXP4, RFX2, SOX13, CD81, HMCN1, PCOLCE2, MGAT1, NTM, GALNT8, PPFIA2, DNAH7, PTGES2, APC2, SLC4A8, EPB41, SORL1, RGS7BP, MAP4, SCN3B, P4HB, PTPRS, SHISA9, RPS2, SEMA3E, FLI1, NME7, ANK1, NHLH2, LIMA1, GRIK2, SCN3A, OLIG3, ETS1, TRIM66, TMEM170B, FREM1, FGFR2, KLHDC8A, PPT1, COL1A2, MARVELD1, CFAP91, ZBTB16, NFATC2, SLC35A2, LY6H, BOC, FUT9, VGLL3, MXD4, HSPA12A, DST, UNC5D, NUCKS1, ZFPM2, RSU1, UNC13A, MCM3, PPP1R14C, MAPRE2, TMEM132B, GABRB2, SEC24D, CD2BP2, SECISBP2, NUPR1, THBS1, FYN, DSC3, KALRN, GPC3, TPX2, ZNF195, ZNF469, SEMA3A, FKBP14, SLC35F1, THSD4, PIEZO2, GPC5, HOXC4, ACTN4, GAS2, TANC1, FZD8, KCTD16, SSTR2, TRPS1, GPM6B, GRIK3, MYOG, HOXA5, SPTBN1, MEIS2, CD63, PTPRN2, SMOC1, POSTN, SERPINE2, NBEA, P3H2, PCSK1N, RASL11B, FAP, EMILIN1, RGS7, FSIP2, NLGN4X, FAM167A, SHROOM3, AFF3, TPBG, MYO5A, CFH, MAFA, CDH10, POLQ, NCAM1, SPATS2L, CFAP43, TXNDC16, EPM2A, CAPNS1, NGEF, FAM135A, MIS18BP1, NRXN2, MEIS1, MAL, TNS1, ACTG1, NQO1, GJA1, GPR137C, BOP1, RBM20, UBA7, NIBAN2, ELFN1, FRMD5, ARPC5, TMEM176B, PHYHIPL, RPS6KA6, FNBP1L, MSI2, TP53I3, NEDD4L, MYO1E, ITSN1, SLC1A3, RPS6, AFDN, GPRC5B, NDRG1, SEMA3C, LGALS3BP, CRB2, GPC4, MYH10, ZNF254, TRIM24, C9orf72, OPCML, MTMR7, MYBBP1A, RUNX1, SVOP, SCUBE2, EFEMP2, DACT1, WSCD2, COL25A1, NFKBIA, CASK, SEMA6A, SLITRK5, BARD1, ZCCHC24, LOXL2, SVEP1, KLF9, ANXA2, RAB3B, COPG2, SLC1A2, CD200, POU6F2, CDH7, MKX, MINDY2, TAGLN3, CNN3, ACTG2, ARPP21, KLHL23, STOX2, IER2, C5orf58, COBLL1, RGCC, SHC1, UNC79, DPYSL2, GLYATL2, TWIST1, RFX4, TPD52, CCDC88C, TGFB3, SERPINE1, SCRT2, SH3BGRL3, CCDC198, TENM4, CTNNA2, NSUN6, STAC, HOXB1, HES5, LRRN2, CEMIP, PRAG1, ADCY8, FRYL, LAMA4, CCDC82, FSTL1, SH3PXD2A, ZNF638, LCAT, CELSR2, BARHL2, MAP3K1, LIX1, MATN3, TAX1BP3, PALLD, KCNB1, CLIC4, FAM114A1, SEMA5A, FBL, TMEM119, LMAN1, WWTR1, EFEMP1, EPHA1, LPP, PLAGL2, MFAP4, LMBRD2, ADGRA2, SLC6A15, ARHGAP6, LMOD1, FLNB, EIF4G1, BAZ2B, MYO1C, PCDH18, AIM2, GLI3, ZNRF3, SYBU, SLIT1, DDR2, LATS2, LIN7A, BNC2, RPN1, MTHFD2, ZSWIM6, NRXN3, MDGA2, MAPT, PLEKHG1, PDLIM7, MN1, NEUROG2, CHST15, OAF, DPYSL5, ISLR, RAB38, CADM3, COL8A2, APP, RUNX1T1, LCOR, CRMP1, WDR86, CKB, HES6, KCNIP4, COL23A1, ANGPT1, MATN2, CELSR1, ASIC2, MSX1, RHOJ, BMP5, TPT1, RPL27A, CRABP2, CELF5, PAX6, MYOD1, CFAP69, A2M, INF2, AGTPBP1, CPNE4, FOXC1, PURG, CEBPD, MAPK10, GPC2, MIXL1, PDGFD, MEOX1, S100A10, SLC24A3, HIF1A, ATP1B1, MYL9, CA2, ANKS1B, UNC5CL, TSPAN18, RHOA, NR3C2, TET2, IGSF11, ELAVL4, CDK2AP1, COL11A2, MMP14, TRPM3, ARHGEF3, NEFM, TDRP, NOP14, NSG2, RGMB, CCDC146, PHACTR1, ANK3, TIMP3, ST8SIA3, ZNF764, GXYLT1, OSBPL10, MAST1, GAP43, EPHA3, MAPK4, SURF4, MDGA1, FXYD5, HDLBP, ADGRA3, ADARB2, CAMK2N1, PDIA4, IFITM3, HS6ST1, ZBTB18, ALYREF, MYL7, MBP, LRRC4, AMOT, KCND3, CADM2, CHST9, GREB1, SEMA3D, SULF1, FSD1L, PLCE1, VIM, PRR36, RALYL, POU3F2, RPLP0, CLASP2, FNDC3B, DENND2A, ARPC1B, POU2F2, TUBB6, FRMD4B, IGDCC3, MAGED2, CUX2, SALL3, ONECUT2, DAP, LMTK3, PHB1, HS3ST5, SF3B4, PTGFRN, GALNT10, COL11A1, RNFT2, TGFB1I1, B4GALT1, SNAP91, LBH, GALNT13, NSG1, XPR1, KCNJ3, NCF2, ZMAT4, CRTAP, KIF16B, STXBP5L, CBFA2T3, LRRC17, SPOCK2, MYL12A, TBCK, HNRNPA1, TMEM176A, RELN, ELAPOR2, PRKN, NTRK3, SPARC, RAB31, AGPAT4, RAB3A, PLD5, NKAIN4, ELN, OXR1, CCDC194, IGFBP4, COL5A1, TIMP2, NFIX, UBTF, ABAT, TMEM117, CSMD3, DAAM1, HOXB8, FAM163A, CLSTN2, IER3, LAPTM4B, RBP1, ADRA1A, PLOD1, ID4, TUBB4A, PHLDA1, ST6GALNAC4, IGSF10, TPM1, NTNG1, SCRG1, LRCH2, ITGA1, ARHGDIA, STING1, RORA, PKIA, RCOR2, MTMR6, NRXN1, KCNH7, LRRTM3, SALL1, LARGE1, PEG10, CADPS, LUM, KIF1A, SIX4, CALR, GRIA1, STRA6, IRX3, SYN3, DCX, CBLN1, RPL26, CUX1, FLII, NKAIN1, CXADR, KHDRBS2, PLCH1, KCTD12, RAB34, MKI67, POGLUT3, SLC25A30, GLTP, FGFR1, TNS2, KLF2, MAMLD1, SORCS1, ZNF385B, CNKSR3, CNTNAP2, PDZRN3, PSMG4, P3H1, TCF20, NALF1, CENPX, NRP1, RAB6B, KIF5C, GRIA4, METRN, MYT1, FIBIN, PRPH, HOXB7, CLGN, ADAMTS6, CHST8, EPHB4, TK1, SOX6, GRID2, MRC2, HOXB6, DAB2, PLOD2, MLLT11, COL14A1, VKORC1, TMEFF2, NUP62CL, SLC9A9, STAT3, SELENOW, DKK1, ITGB1, DCC, RNF144A, WASF2, SPRY1, NID2, DCT, FBN2, ENG, LEFTY2, ZYX, DAAM2, ARFGEF3, FOS, COL24A1, PALMD, CELF3, NDNF, TSLIG3A, NKX1-2, ACVR2A, ITM2A, FAM169A, AP2M1, MCM6, PDGFRB, RIPOR2, PKMYT1, RNF217, PGAP1, APBA2, HLA-DMA, UGDH, EGR1, SMIM10L2B, CELSR3, SCG3, FAM117A, C11orf24, HSPA5, FSTL4, NAALAD2, DPF1, CENPB, FBLN5, NCKAP5, C5orf15, SFT2D2, FZD5, CELF4, TRIM36, FGF12, BHLHE22, PRKACA, OCIAD2, DMD, PPP1R17, CRYBG3, NMNAT2, MGP, LRIG1, DCLK1, NPPC, KIF26B, MAPK8IP1, TGFBI, DSTN, CACNG7, COL6A2, NOVA1, MGAT4C, GEMIN7, VCAN, GLCCI1, PPM1L, TMED10, ADCY2, NLRP1, ARSJ, GPX8, PTPRZ1, EDNRA, LGI1, NXPH2, FNDC1, TPM3, FN1, MEIS3, ESYT1, TFPI, CPEB3, ETS2, CORO1B, EGFR, NR2F1, ZNF418, FGD4, CAVIN1, CTSC, COL8A1, FKBP1A, MIB1, BARHL1, FAM117B, CBX6, BSN, GABRB3, ELMO1
